Paper: PMC7532577 (part 4 of 4)
Gene lists read by software from the paper's tables and supplementary files (Rummagene). Names were converted to human gene symbols, whatever the organism studied; row order is not kept.

Column: 12974_2020_1953_MOESM6_ESM.xlsx-Cluster_4_BiNGO-Unnamed_95
Genes (33): JPH2, CAMK4, SEC31B, ID2, CD28, CD40LG, IL27, SRGN, MYF5, CCL2, BID, PTPN6, RHOH, AIF1, IL1A, PTK2B, CD74, TMEM182, XIRP1, CCL19, TLR7, GLRX, LTB, INSL3, CD40, SLC34A2, EN2, TFEC, JAK3, SERPINB9, CD3E, CTSE, GBP3

Column: 12974_2020_1953_MOESM6_ESM.xlsx-Cluster_4_BiNGO-Unnamed_96
Genes (30): FCGR1A, FCGR3A, PTK2B, MYOG, CASQ1, S1PR5, MLF1, IL21, TNNT3, IFNG, SCN5A, CD27, KLRG1, BTG2, PSMB10, NOD2, GFRA3, MYH7, WARS1, PRKAG3, CD74, B4GALNT4, TPPP2, CD247, TRAT1, IL2RB, OBSCN, TNFRSF13C, CCR4, CCDC88C

Column: 12974_2020_1953_MOESM6_ESM.xlsx-Cluster_4_BiNGO-Unnamed_97
Genes (30): CYTIP, CSRP3, CX3CL1, RAB37, VSX1, LCK, NR5A1, F10, CCL17, TPI1, TRDN, RCSD1, CD74, LTB, CAMK4, IL10, S1PR5, HRC, CARMIL2, CSRNP1, IL12RB2, CD69, PLEK, MYOG, CD3E, RAB19, CEBPB, CNR2, GPR55, MYBPC1

Column: 12974_2020_1953_MOESM6_ESM.xlsx-Cluster_4_BiNGO-Unnamed_98
Genes (27): HS3ST3B1, FAS, AGL, F7, MYH7, CCL11, PPP1R27, CXCR3, ACTN3, CX3CL1, ARHGAP9, IL1B, IL15, CASP8, HMGB2, IL10, DUSP2, CD40LG, CIITA, XIRP1, IL1A, CD74, C1QC, KCNJ11, CD28, ARHGAP4, TLR9

Column: 12974_2020_1953_MOESM6_ESM.xlsx-Cluster_4_BiNGO-Unnamed_99
Genes (30): AGL, TNNC1, TMEM86B, SATB1, MUSK, MB, CCL4, IL27, HNF4A, MYBPC2, IRX3, ACTA1, CD5, SRGN, GPR55, PCARE, CCL20, NMUR1, PLA2G4E, ARHGAP4, ADORA2A, CLIP4, CCL2, IL21, CD27, PIWIL4, TFEC, IL10RA, LRRC30, PTGER4

Column: 12974_2020_1953_MOESM6_ESM.xlsx-Cluster_4_BiNGO-Unnamed_100
Genes (27): CD40, DTNB, SASH3, IL2RA, AGL, FGF13, SPN, XIRP1, ACTN2, AVPR2, RAC2, P2RY14, IRX3, GPR35, ZAP70, HCLS1, ACHE, PSMB8, SOD2, VSX1, TNFRSF13C, IFNG, TBC1D8, HNF4A, WARS1, MYPN, TIGIT

Column: 12974_2020_1953_MOESM6_ESM.xlsx-Cluster_4_BiNGO-Unnamed_101
Genes (32): CASP1, E2F2, CLEC4E, IRF4, LCK, LEF1, SOD2, TLR7, ANKRD1, IL18R1, CASP8, IL15, EN2, ARHGAP9, PDE4DIP, TJP3, LBX1, CSRNP1, CD7, RHOH, HNF1A, HEMGN, IRGM, ADORA2A, TIFAB, PRKAG3, PSMB9, GPR33, BTG2, BCL11B, CD74, TLR9

Column: 12974_2020_1953_MOESM6_ESM.xlsx-Cluster_4_BiNGO-Unnamed_102
Genes (30): FAM78A, LBX1, CEBPB, ASS1, TNNC1, TRIM5, ANK1, KCNJ11, PGAM2, IL21, CD40LG, CD40, LAT, CTLA4, SPEG, PAX7, ACTC1, IFNG, PLEK, SPN, TNNT1, RHOH, TSPEAR, CXCR5, ALDOA, FAS, CCL2, HNF4A, C1QC, LTA

Column: 12974_2020_1953_MOESM6_ESM.xlsx-Cluster_4_BiNGO-Unnamed_103
Genes (27): AVPR2, CCL11, CCR5, PTK2B, CD40LG, LSMEM1, LRP8, TREX1, PTPN6, EPOP, RAC2, BTG2, RYR1, IL1B, HNF4A, STK17B, NRG2, IL2RA, HMGB2, LCK, SLC8A3, CD38, GPR31, TRAT1, ACTC1, RIPOR2, SERPINB9

Column: 12974_2020_1953_MOESM6_ESM.xlsx-Cluster_4_BiNGO-Unnamed_104
Genes (28): CD40LG, IFI44, AGL, FABP7, TMC8, CHRND, IRF8, FAS, CASP1, JAK3, ACTC1, BID, ACHE, CD247, STX1B, CD3G, IL27, INSL3, LEF1, EN2, SIRPD, SCIMP, DRC5, ANKRD1, TLR9, IRF1, GFRA3, IL1B

Column: 12974_2020_1953_MOESM6_ESM.xlsx-Cluster_4_BiNGO-Unnamed_105
Genes (27): IRX3, TNFRSF13C, IRF1, ILDR1, IL27, PAK1, FABP7, TLR7, RHOH, LTA, TAPBP, FAS, SELPLG, PTPN6, CCR4, MYOD1, CSRNP1, CD69, NOD1, TEX14, INSL3, SLPI, CIB3, NR5A1, CD38, F10, CD7

Column: 12974_2020_1953_MOESM6_ESM.xlsx-Cluster_4_BiNGO-Unnamed_106
Genes (28): TNFRSF13C, CCR4, TRDN, CASQ1, XIRP1, GFRA3, C1QC, CD7, PPP1R3C, MYOG, KCNJ11, TBKBP1, NOD2, XCL1, CCR3, PRKAG3, GPR55, TAPBP, NBEAL2, INSL3, CCL11, FAS, F7, SDR9C7, MYOD1, TFEC, IL17A, CD40

Column: 12974_2020_1953_MOESM6_ESM.xlsx-Cluster_4_BiNGO-Unnamed_107
Genes (23): AIF1, SOD2, MYOG, IRF6, NOS2, CD69, TNNI1, FAS, SATB1, TMEM140, RASAL3, PLEKHN1, TRDN, C1QC, ALDOA, JAK3, CD3E, TLR9, TNNT3, SPN, IL10, ACTA1, BTG2

Column: 12974_2020_1953_MOESM6_ESM.xlsx-Cluster_4_BiNGO-Unnamed_108
Genes (24): BIRC3, CNR2, SRGN, MS4A1, IL1A, CCL2, MYLK2, F7, ZAP70, HAAO, HNF4A, TRIM14, CD3G, IL10, TBC1D4, NR5A1, IRF8, LTA, DES, PRKAG3, KNG1, CCR3, IL10RA, LBX1

Column: 12974_2020_1953_MOESM6_ESM.xlsx-Cluster_4_BiNGO-Unnamed_109
Genes (26): CSF2, WARS1, CD226, TBXA2R, F7, IL27, GPR55, PTK2B, MYH7, WAS, PARP14, CEBPB, RAC2, MYOG, IRF4, IRF8, ZAP70, DENND2D, CCL5, BATF2, JSRP1, MAP4K1, HCLS1, CX3CL1, ADORA2A, PSMB8

Column: 12974_2020_1953_MOESM6_ESM.xlsx-Cluster_4_BiNGO-Unnamed_110
Genes (21): TLR7, TNNI1, ARHGAP4, IFNG, PYGM, BATF3, GPR65, TPI1, PRKAA2, IL10, PSMB9, ACTA1, IL18R1, CD74, SOD2, ANKRD1, NEURL3, BATF2, IRF1, HCLS1, BCL2A1

Column: 12974_2020_1953_MOESM6_ESM.xlsx-Cluster_4_BiNGO-Unnamed_111
Genes (26): IL15, PAX7, RGS14, CD300LF, CCL2, MYOD1, COLQ, CD80, INSL3, TNIP3, IL18RAP, NFAM1, CSRP3, RILPL2, C1QC, ALPK3, MYBPC2, IRF6, NOS2, CD40LG, BATF3, TNFRSF13C, ZAP70, LCK, ABCB11, EVL

Column: 12974_2020_1953_MOESM6_ESM.xlsx-Cluster_4_BiNGO-Unnamed_112
Genes (22): SATB1, LCP1, AIF1, HNF4A, ADORA2A, LTB, IL2RA, CD3E, PLA1A, AVPR2, CHI3L1, FCRL5, TNNC1, IRX3, IL15, CCL11, SLC8A3, PTK2B, IL1B, CCR4, LCK, ITGA2B

Column: 12974_2020_1953_MOESM6_ESM.xlsx-Cluster_4_BiNGO-Unnamed_113
Genes (25): SOD2, PRKAG3, SLC37A1, PARP10, CD40LG, CEBPB, NOD1, USP44, EN2, IRF1, MYOG, IL1B, NFAM1, IRF8, PAK1, TNNI2, RAC2, IFNG, GIMAP5, LEF1, IRF6, FCRL6, IL2RB, NEURL1, AVPR2

Column: 12974_2020_1953_MOESM6_ESM.xlsx-Cluster_4_BiNGO-Unnamed_114
Genes (22): PRDM1, ADSS1, TNNC1, TIGIT, LBX1, IRF1, SIT1, NR5A1, CASQ1, CD7, CD160, IL2RA, CX3CL1, IL10, SATB1, EN2, ANKRD1, UCP3, TBC1D8, LCK, NOD2, RBM20

Column: 12974_2020_1953_MOESM6_ESM.xlsx-Cluster_4_BiNGO-Unnamed_115
Genes (24): LTB, IL1B, LACC1, S1PR5, ASS1, AOAH, ABCB11, GPR33, LEF1, ANKRD23, CD7, FAS, ARHGAP4, BATF2, TLR9, CXCL16, RHOH, MYOD1, RRAD, F7, EN2, IRF6, CTLA4, CXCR2

Column: 12974_2020_1953_MOESM6_ESM.xlsx-Cluster_4_BiNGO-Unnamed_116
Genes (24): SAMHD1, TNK1, IL1A, ARHGDIB, GPR31, GIPR, PTPN6, SMTNL2, SLC8A3, MYH7, RHOH, BATF3, STAT4, JPH2, NRG2, CAMK2A, SCN4B, TNNT3, IL12RB2, FAS, AIF1, LTA, CD38, IRF1

Column: 12974_2020_1953_MOESM6_ESM.xlsx-Cluster_4_BiNGO-Unnamed_117
Genes (23): MYOD1, NOD1, ZAP70, CSRP3, NR5A1, LTA, AIF1, C1QC, CCL19, PSMB10, CCR5, CEBPB, MARCO, SLC4A11, CD74, SERPINB9, NFAM1, TMC8, PPP1R3A, RAPGEF6, GFRA3, MS4A1, ACTC1

Column: 12974_2020_1953_MOESM6_ESM.xlsx-Cluster_4_BiNGO-Unnamed_118
Genes (21): HCST, PAX5, PAK1, CD40LG, TNNT3, CCL17, NLRC3, JAK3, CCL11, CNR2, TNNC1, RBM24, IRF8, PITX2, TRDN, MLF1, ADORA2A, ART5, IL1A, HNF4A, NOS2

Column: 12974_2020_1953_MOESM6_ESM.xlsx-Cluster_4_BiNGO-Unnamed_119
Genes (22): STING1, SATB1, IL9R, TNFRSF4, ADORA2A, RAC2, TVP23A, CCL7, IRX3, NR5A1, SMTNL1, HCLS1, CCL5, USP44, IL12RB2, NOD2, IFNG, LTA, GRAP, FABP7, ART4, CCR4

Column: 12974_2020_1953_MOESM6_ESM.xlsx-Cluster_4_BiNGO-Unnamed_120
Genes (21): CD7, CD74, AIF1, IRF8, FBP2, XIRP1, AVPR2, IFNG, NR5A1, GPR55, IRF4, TGM2, NEU2, ERVFRD-1, XCL1, F7, EVL, CCR3, ANKRD1, UCP3, NEB

Column: 12974_2020_1953_MOESM6_ESM.xlsx-Cluster_4_BiNGO-Unnamed_121
Genes (21): TBC1D8, HCLS1, MYOG, CTLA4, ACTA1, PSMB10, IRF4, LAG3, CCL5, LCP1, LCK, LBX1, ART1, F7, BCL2A1, TLR7, DUSP29, SAMD9, LEF1, CCL2, FAS

Column: 12974_2020_1953_MOESM6_ESM.xlsx-Cluster_4_BiNGO-Unnamed_122
Genes (21): F10, CCL4, EN2, PAX7, SYNPO2, IRF6, LCP1, PTK2B, IL1A, TMEM38A, IL10, EVL, IL1B, CD40LG, MVP, CD38, GCSAM, MS4A6A, CXCR5, ZAP70, IL4R

Column: 12974_2020_1953_MOESM6_ESM.xlsx-Cluster_4_BiNGO-Unnamed_123
Genes (18): IRF1, IL2RA, CXCR2, TAP2, CNKSR1, CCL20, LTB, LCP1, MAP4K1, LRP8, CCR5, ASB14, PAK1, MAFA, TIGIT, IL1B, ADORA2A, CASQ1

Column: 12974_2020_1953_MOESM6_ESM.xlsx-Cluster_4_BiNGO-Unnamed_124
Genes (20): BATF2, TNFRSF13B, JAK3, P2RY14, FOXP3, CD74, IFNG, PAX7, MYOD1, LTB, E2F2, TBX21, CD7, IRF1, NR5A1, CHRND, ASB11, RILPL2, IRF6, CD19

Column: 12974_2020_1953_MOESM6_ESM.xlsx-Cluster_4_BiNGO-Unnamed_125
Genes (22): SLAMF8, PAX7, STAT4, MYOD1, BICDL1, ARHGEF3, IL1A, KCNJ11, XAF1, BATF3, FAS, TMEM38B, IL10RA, PAK1, CASQ1, TRIM54, ASB12, LAX1, CCR4, IL1B, SELPLG, CCL2

Column: 12974_2020_1953_MOESM6_ESM.xlsx-Cluster_4_BiNGO-Unnamed_126
Genes (21): SAMHD1, LCK, LAT, XIRP1, KCNA7, MYH7, CHRNB1, ST8SIA4, OBSCN, CCR3, TRAT1, ADORA2A, PTK2B, ADSS1, AGL, PTPN6, LTB, TFEC, CCL11, WARS1, TLR9

Column: 12974_2020_1953_MOESM6_ESM.xlsx-Cluster_4_BiNGO-Unnamed_127
Genes (20): C1QC, AGL, ABCB11, LTA, FCGR1A, BCL2A1, TNNI1, IL1B, IL15, MYH7, SLAMF7, CD8A, CLEC9A, HEMGN, IFNG, TNNI2, TNNT3, CADPS2, MYOG, COLQ

Column: 12974_2020_1953_MOESM6_ESM.xlsx-Cluster_4_BiNGO-Unnamed_128
Genes (18): IRX3, IRF4, PRAM1, IL10, TLR9, IRF8, SMTNL2, CEBPB, IRF1, PSMB10, SPNS3, CD74, SATB1, B4GALNT1, BLK, NFAM1, CCL2, SLC8A3

Column: 12974_2020_1953_MOESM6_ESM.xlsx-Cluster_4_BiNGO-Unnamed_129
Genes (19): WAS, CD40LG, PTK2B, TNNC1, PAX7, PSEN2, MYOD1, MYH15, IRF8, CCL11, CLCN1, F10, TRAT1, MAP4K1, GPR55, PTPN22, ARHGEF3, HCLS1, HCST

Column: 12974_2020_1953_MOESM6_ESM.xlsx-Cluster_4_BiNGO-Unnamed_130
Genes (20): SLC1A3, STAT2, NOS2, TLR9, KCNN4, CXCR5, TMEM71, BATF2, ASB16, S1PR5, FABP7, SMTNL1, ARID5A, IL1B, TNNT3, SATB1, HCLS1, EN2, SOD2, TLR7

Column: 12974_2020_1953_MOESM6_ESM.xlsx-Cluster_4_BiNGO-Unnamed_131
Genes (17): TLR7, ERVFRD-1, LBX1, LIMD2, CD74, STK4, LTA, LTB, PDLIM3, AGL, IRF1, RHOH, RAB11FIP4, ATP1B4, BATF3, CCL20, FAS

Column: 12974_2020_1953_MOESM6_ESM.xlsx-Cluster_4_BiNGO-Unnamed_132
Genes (21): HCLS1, SERPINB9, WARS1, CD69, LEF1, NOS2, SEC31B, IL10RA, CORO1A, PSMB8, LSP1, NLRC3, MYOD1, IRF8, SOD2, IRF6, MS4A1, IPCEF1, CNR2, JCHAIN, SAMD9

Column: 12974_2020_1953_MOESM6_ESM.xlsx-Cluster_4_BiNGO-Unnamed_133
Genes (20): HCLS1, CXCR5, IL9R, IL18R1, TLR7, PSMB9, ASB10, SYNPO2, ARHGAP45, TFEC, LTB, IL15, SLAMF1, NOD2, MLF1, UCP3, KNG1, SCML4, LBX1, AGL

Column: 12974_2020_1953_MOESM6_ESM.xlsx-Cluster_4_BiNGO-Unnamed_134
Genes (20): NFAM1, EVL, UFSP1, NMRK2, TBX21, CD40LG, NRAP, IL17A, IL2RG, MS4A1, SCIN, LRP8, B4GALNT4, IRX3, SASH3, MYCL, PSMB8, TNNT3, SOD2, ALDOA

Column: 12974_2020_1953_MOESM6_ESM.xlsx-Cluster_4_BiNGO-Unnamed_135
Genes (18): CEBPB, TLR9, NR5A1, LCP1, SAMHD1, IRGM, C1QC, TNNC1, RAPGEF6, FFAR4, CHRND, PSTPIP1, PPP1R27, STAT4, SOD2, FABP7, TBXA2R, PSMB9

Column: 12974_2020_1953_MOESM6_ESM.xlsx-Cluster_4_BiNGO-Unnamed_136
Genes (16): PRKAA2, BATF, F7, PSTPIP2, AIF1, UBD, IRF6, DCLRE1C, IRF8, IL2RA, PAK1, EN2, LBX1, BID, TMEM86B, ASS1

Column: 12974_2020_1953_MOESM6_ESM.xlsx-Cluster_4_BiNGO-Unnamed_137
Genes (20): CD40LG, IL1A, CASQ1, TMEM71, HCLS1, NLRP3, PSD4, CSF2, CMPK2, RHOH, TNFSF14, IL2RB, ZNFX1, XIRP1, ASS1, PTK2B, CCL11, TIPE3, CCL7, IL12RB1

Column: 12974_2020_1953_MOESM6_ESM.xlsx-Cluster_4_BiNGO-Unnamed_138
Genes (18): CD7, CD40LG, CCR6, TLR7, SERPINB9, TNFRSF14, SATB1, CNKSR1, METTL21C, SAMD3, GPR65, LTB, IL2RA, TNNI1, SLC8A3, CCL5, ST8SIA1, LEF1

Column: 12974_2020_1953_MOESM6_ESM.xlsx-Cluster_4_BiNGO-Unnamed_139
Genes (18): PAX7, LEF1, FAS, CD6, TRIM54, FAM78A, CCL2, ITGA2B, INSL3, IRF6, MLF1, SOD2, ACTC1, CCL4, NEXN, ERMAP, NOD1, FGF23

Column: 12974_2020_1953_MOESM6_ESM.xlsx-Cluster_4_BiNGO-Unnamed_140
Genes (17): IL2RB, TNNT1, AIF1, CXCR2, NRAP, VCAM1, CD40LG, EPOP, MYH7, CAMK2A, PTK2B, IFI44, CHRNA1, PTPN6, NOD2, DTX3L, LTB

Column: 12974_2020_1953_MOESM6_ESM.xlsx-Cluster_4_BiNGO-Unnamed_141
Genes (21): TMEM150B, PRAM1, CAV3, CD7, MBNL3, SUCNR1, IRGM, CCL2, MS4A1, CXCL13, S1PR5, HEMGN, C1QC, TBKBP1, NR5A1, IL12RB2, AVPR2, IL1B, AIF1, FABP7, NOD1

Column: 12974_2020_1953_MOESM6_ESM.xlsx-Cluster_4_BiNGO-Unnamed_142
Genes (19): AKNA, NLRC3, CD69, TFEC, TRAF1, CD7, CD74, PTPN6, F7, CRTAM, CXCL16, NBEAL2, CCL1, MISP, CEBPB, PSMB10, SRSF12, FGD2, SCIMP

Column: 12974_2020_1953_MOESM6_ESM.xlsx-Cluster_4_BiNGO-Unnamed_143
Genes (19): CSF2RB, NOD2, CCL19, SAMD3, IL1A, TNNT3, CCL11, IL18R1, PAK1, SEMA4A, PRKAA2, FAS, BST2, P2RY13, IL17A, KCNAB2, FGD2, MAFA, NOS2

Column: 12974_2020_1953_MOESM6_ESM.xlsx-Cluster_4_BiNGO-Unnamed_144
Genes (15): FCGR1A, IL17A, POU2F2, CXCR3, AGL, CD2, STK4, CAPN3, P2RY10, SEMA4D, SATB1, AIF1, CCL5, CCL11, CNKSR1

Column: 12974_2020_1953_MOESM6_ESM.xlsx-Cluster_4_BiNGO-Unnamed_145
Genes (15): ARHGEF3, MYL11, CXCR2, NFKB1, SATB1, P2RY14, CCL17, ZNF235, IRX3, ARHGAP15, PAX7, PSMB10, NOS2, C1QC, GGT1

Column: 12974_2020_1953_MOESM6_ESM.xlsx-Cluster_4_BiNGO-Unnamed_146
Genes (16): SOD2, PLCXD2, TNNT1, STAT4, PAK1, BST1, SRSF12, CD74, IL2, TLR9, LEF1, CCL2, TNFRSF4, AGL, ACTC1, STAT2

Column: 12974_2020_1953_MOESM6_ESM.xlsx-Cluster_4_BiNGO-Unnamed_147
Genes (15): PTK2B, GPR157, RGS9, LBX1, IL1B, CD6, GPR55, CCL20, CAMK2A, TBX21, SEL1L3, PATL2, CXCR5, BID, IRX3

Column: 12974_2020_1953_MOESM6_ESM.xlsx-Cluster_4_BiNGO-Unnamed_148
Genes (17): ZBP1, PTP4A3, IL12RB2, P2RY13, ASS1, CD5, P2RY14, NOD1, NFKBIA, GPR52, LRP8, PPP1R1C, HCLS1, STAT4, SOD2, TFEC, TNNI2

Column: 12974_2020_1953_MOESM6_ESM.xlsx-Cluster_4_BiNGO-Unnamed_149
Genes (18): CXCL10, LBX1, TNNT3, METTL24, ID2, PTK2B, TLR7, BID, CD74, SLC8A3, SCIN, SOD2, TNIP3, NLRC3, CHRND, VWA3B, EOMES, P2RY10

Column: 12974_2020_1953_MOESM6_ESM.xlsx-Cluster_4_BiNGO-Unnamed_150
Genes (17): LCK, IRGM, PAK1, CD28, ALDOA, F10, ASS1, TNNI2, CFAP263, FCGR1A, ACTC1, NOD2, CD7, SNX20, CHRNB1, AOC1, PTPRC

Column: 12974_2020_1953_MOESM6_ESM.xlsx-Cluster_4_BiNGO-Unnamed_151
Genes (15): TRAF5, STAT2, IL4R, RAPGEF6, NR4A3, CD74, CD27, COLQ, AIF1, UBD, PSMB8, ARHGEF3, ANO9, CD40LG, UCP3

Column: 12974_2020_1953_MOESM6_ESM.xlsx-Cluster_4_BiNGO-Unnamed_152
Genes (17): XCL1, PSMB9, TAP2, GRAP, NLRP3, SLC8A3, GPR52, PTGER4, TRAT1, PSMB10, FABP7, CLNK, TLR9, AGL, CCL5, LCN2, F10

Column: 12974_2020_1953_MOESM6_ESM.xlsx-Cluster_4_BiNGO-Unnamed_153
Genes (12): LRRIQ4, CD7, TRAT1, IZUMO1R, ACTC1, EVL, TAP1, XIRP1, STAT2, CD2, GPR55, MYF6

Column: 12974_2020_1953_MOESM6_ESM.xlsx-Cluster_4_BiNGO-Unnamed_154
Genes (16): CD40LG, KLRC1, HCLS1, AGL, CCL11, IRX3, VWA3B, TRAFD1, FGFR4, VSX1, ASB5, LBX1, FAS, TNNI1, PAK1, TCAF2

Column: 12974_2020_1953_MOESM6_ESM.xlsx-Cluster_4_BiNGO-Unnamed_155
Genes (15): CD5, FABP7, SOD2, LAX1, CEBPB, PSMB8, TLR7, IL21, GPR55, SATB1, TBX21, RAP1GAP2, CCL2, MYF5, ASB2

Column: 12974_2020_1953_MOESM6_ESM.xlsx-Cluster_4_BiNGO-Unnamed_156
Genes (14): CD7, FITM1, PSMB9, CIITA, DEF6, LBX1, RHOF, ALDOA, STAT4, IL2RA, GZMB, KLRC3, SMPX, PTK2B

Column: 12974_2020_1953_MOESM6_ESM.xlsx-Cluster_4_BiNGO-Unnamed_157
Genes (16): FABP7, IL2RB, SOD2, CSRNP1, S1PR5, PSMB8, PTK2B, CXCL9, FAS, BATF, RAPGEF6, NKG7, CD8A, PDCD1LG2, NEXN, TMEM154

Column: 12974_2020_1953_MOESM6_ESM.xlsx-Cluster_4_BiNGO-Unnamed_158
Genes (14): TNNI2, ZNFX1, CRB3, PLEK, PSMB9, CD7, EEF1A2, POU2F2, PSMB8, CD74, CCDC69, CD40, EHF, PTGER4

Column: 12974_2020_1953_MOESM6_ESM.xlsx-Cluster_4_BiNGO-Unnamed_159
Genes (14): TNFRSF13B, SEMA4A, NLRC5, FAS, CD74, PARP9, PSMB9, MYLK2, HMGB2, CMPK2, BATF, CD40LG, TMEM156, AOAH

Column: 12974_2020_1953_MOESM6_ESM.xlsx-Cluster_4_BiNGO-Unnamed_160
Genes (16): STK17B, PTPRO, EXOC3L4, CCL11, NFKBIA, CD40LG, TCAF2, AIF1, SEMA4D, FASLG, TMEM200A, TMEM150C, PTPN6, NOD1, ZNFX1, TRAT1

Column: 12974_2020_1953_MOESM6_ESM.xlsx-Cluster_4_BiNGO-Unnamed_161
Genes (15): CTSZ, CD6, CLEC10A, ANO5, ARHGAP30, CD5, CAMK4, SATB1, NOS2, TBKBP1, STAT2, SPN, GLRX, PRAM1, GPR65

Column: 12974_2020_1953_MOESM6_ESM.xlsx-Cluster_4_BiNGO-Unnamed_162
Genes (15): CD247, ENO3, IL2RA, N4BP2L1, FGD2, NR4A3, NLRC3, PSEN2, FAS, AGL, CD7, TMPRSS3, LIME1, CASP8, LY75

Column: 12974_2020_1953_MOESM6_ESM.xlsx-Cluster_4_BiNGO-Unnamed_163
Genes (16): CRB3, SOD2, SELL, CD69, CD3G, AP3B2, BACH2, CASP1, SLC1A3, IRX3, HAAO, STK17B, NOD2, PTPN6, IL18R1, CXCL17

Column: 12974_2020_1953_MOESM6_ESM.xlsx-Cluster_4_BiNGO-Unnamed_164
Genes (11): FITM1, INSL3, LBX1, SOD2, JAKMIP1, IL27, CD7, CSF2RB, PAK1, IGFN1, IL17A

Column: 12974_2020_1953_MOESM6_ESM.xlsx-Cluster_4_BiNGO-Unnamed_165
Genes (14): FAS, REG3G, MYF6, C1QC, GPR174, MSS51, PSMB8, CXCR3, AVPR2, LBX1, CKLF, CTSW, SLA, NEXN

Column: 12974_2020_1953_MOESM6_ESM.xlsx-Cluster_4_BiNGO-Unnamed_166
Genes (11): TXN, CXCR2, PARP8, PTPN6, CACNG6, TNFRSF13C, CYRIA, CORO1A, ZAP70, PSMB9, ASS1

Column: 12974_2020_1953_MOESM6_ESM.xlsx-Cluster_4_BiNGO-Unnamed_167
Genes (14): KNG1, STAT4, RAB20, CLEC9A, BATF, COLQ, ADORA2A, CSF3R, MYLK2, IL18R1, NUB1, CXCL13, IL17A, AOAH

Column: 12974_2020_1953_MOESM6_ESM.xlsx-Cluster_4_BiNGO-Unnamed_168
Genes (13): CD3E, C1QC, EXOC3L4, BID, AIF1, KLRD1, ABLIM2, SLC8A3, ZNFX1, IFNG, SOCS1, CSF2, NCR1

Column: 12974_2020_1953_MOESM6_ESM.xlsx-Cluster_4_BiNGO-Unnamed_169
Genes (10): PRAM1, NMUR1, TBXA2R, IL12RB2, TLR1, CD40LG, CD3D, IRF4, ACTC1, GPR65

Column: 12974_2020_1953_MOESM6_ESM.xlsx-Cluster_4_BiNGO-Unnamed_170
Genes (12): IL21R, CLDN10, CD80, CD40LG, FGD2, CXCL16, CD6, NAMPT, UBD, CD74, LCK, LY75

Column: 12974_2020_1953_MOESM6_ESM.xlsx-Cluster_4_BiNGO-Unnamed_171
Genes (11): XIRP1, IRF1, BANK1, GPR171, FABP7, F10, NLRP3, DGKA, CXCL17, NFKBIE, IL2RB

Column: 12974_2020_1953_MOESM6_ESM.xlsx-Cluster_4_BiNGO-Unnamed_172
Genes (10): TNNI1, ITGA2B, WNT4, ATCAY, STAT2, MYOD1, MYB, PAK1, CD7, FGFR4

Column: 12974_2020_1953_MOESM6_ESM.xlsx-Cluster_4_BiNGO-Unnamed_173
Genes (12): NFKBID, LTA, PTPN6, CXCR3, TNNI2, SCML4, MS4A14, GIMAP5, AGL, VCAM1, MZB1, FAS

Column: 12974_2020_1953_MOESM6_ESM.xlsx-Cluster_4_BiNGO-Unnamed_174
Genes (12): CXCR2, IRF8, MYF5, SLN, IL17A, CRTAM, CXCL16, SLA, NMRK2, GPR55, XIRP2, VWA2

Column: 12974_2020_1953_MOESM6_ESM.xlsx-Cluster_4_BiNGO-Unnamed_175
Genes (12): PIM1, RNF19B, LTB, ANKRD23, VGLL2, HNF4A, CXCL9, STAT4, CACNG1, LBX1, RAB44, POPDC1

Column: 12974_2020_1953_MOESM6_ESM.xlsx-Cluster_4_BiNGO-Unnamed_176
Genes (9): RAC2, SLC16A6, PSMB8, MS4A1, HSPB6, BID, TIGIT, MAFA, IAH1

Column: 12974_2020_1953_MOESM6_ESM.xlsx-Cluster_4_BiNGO-Unnamed_177
Genes (11): PRKCH, SEMA4A, CCR9, IL9R, VWA7, MAP3K8, PSMB9, IL12RB2, SPO11, POU2F2, SIT1

Column: 12974_2020_1953_MOESM6_ESM.xlsx-Cluster_4_BiNGO-Unnamed_178
Genes (12): HSPB8, PIM1, CD74, NFKB1, SASH3, NUP210, PTPN18, BATF, NUDT17, SERTM1, CD38, POPDC2

Column: 12974_2020_1953_MOESM6_ESM.xlsx-Cluster_4_BiNGO-Unnamed_179
Genes (11): HSPB7, ZNFX1, POPDC3, PIM2, CEACAM18, PRKCB, CCR8, CEBPB, F10, IL2, MAP3K8

Column: 12974_2020_1953_MOESM6_ESM.xlsx-Cluster_4_BiNGO-Unnamed_180
Genes (7): STAT2, SKOR1, DAPK2, PITX2, CCR7, CD40LG, LEF1

Column: 12974_2020_1953_MOESM6_ESM.xlsx-Cluster_4_BiNGO-Unnamed_181
Genes (8): IL10RA, SEMA4D, CCR6, TNFRSF4, NFKB2, FABP7, HSPB3, NOD1

Column: 12974_2020_1953_MOESM6_ESM.xlsx-Cluster_4_BiNGO-Unnamed_182
Genes (11): KCNJ11, SLC16A3, LMOD3, STK17B, CCR5, SYTL1, PODNL1, ISG20, AGL, NOD2, RGS9

Column: 12974_2020_1953_MOESM6_ESM.xlsx-Cluster_4_BiNGO-Unnamed_183
Genes (8): MACC1, CTSE, NFKBIA, LZTS1, PSMB10, CAMK4, GPR55, SH2D5

Column: 12974_2020_1953_MOESM6_ESM.xlsx-Cluster_4_BiNGO-Unnamed_184
Genes (10): CXCL10, TGM2, FAS, HK3, LBX1, CYSLTR2, LAG3, CCL5, CCR4, IRX3

Column: 12974_2020_1953_MOESM6_ESM.xlsx-Cluster_4_BiNGO-Unnamed_185
Genes (11): CD69, CASP8, CXCL11, ZBP1, SYTL3, GRAP2, CISH, PSMB8, CCR3, APOBR, CCL2

Column: 12974_2020_1953_MOESM6_ESM.xlsx-Cluster_4_BiNGO-Unnamed_186
Genes (9): EOMES, FBXO17, IL18R1, HJV, ASS1, PTK2B, COLQ, PTPRC, UNC13D

Column: 12974_2020_1953_MOESM6_ESM.xlsx-Cluster_4_BiNGO-Unnamed_187
Genes (12): CHRNB1, TNNI2, MACROD1, SULT2B1, KBTBD11, NR4A3, ZBTB32, PSMB9, KYNU, IL10, CXCR6, IL17A

Column: 12974_2020_1953_MOESM6_ESM.xlsx-Cluster_4_BiNGO-Unnamed_188
Genes (9): LAG3, CST7, BATF, C1QC, SELL, FCGR1A, NUDT17, NFKBIZ, TMEM150B

Column: 12974_2020_1953_MOESM6_ESM.xlsx-Cluster_4_BiNGO-Unnamed_189
Genes (9): LCN2, RELB, TIGIT, IL4R, SLC8A3, CASP4, MAB21L3, LYNX1, TXN

Column: 12974_2020_1953_MOESM6_ESM.xlsx-Cluster_4_BiNGO-Unnamed_190
Genes (11): WARS1, BIN1, NOS2, FOXP3, CASP1, NT5C, MYLK2, ZNFX1, MYF6, CISH, PIM2

Column: 12974_2020_1953_MOESM6_ESM.xlsx-Cluster_4_BiNGO-Unnamed_191
Genes (11): IL13RA2, TPM2, SLC60A1, TRAT1, SRCIN1, LAT, PDE4B, APOBEC2, CSF2, CD40LG, GPR160

Column: 12974_2020_1953_MOESM6_ESM.xlsx-Cluster_4_BiNGO-Unnamed_192
Genes (10): ATP1B4, SH2D5, FABP7, TUBA4A, TCEAL7, TRIM72, GPR65, IRX3, TMEM108, RAB19

Column: 12974_2020_1953_MOESM6_ESM.xlsx-Cluster_4_BiNGO-Unnamed_193
Genes (11): STK17B, CD80, IL15, FOXP3, ACAP1, SPEG, CIITA, MNDA, TCEAL5, GZMB, ACOT1

Column: 12974_2020_1953_MOESM6_ESM.xlsx-Cluster_4_BiNGO-Unnamed_194
Genes (7): CXCL9, CAMK4, SOD2, DGKA, SRCIN1, TLDC2, EVI2B

Column: 12974_2020_1953_MOESM6_ESM.xlsx-Cluster_4_BiNGO-Unnamed_195
Genes (10): RNF43, ITGA2B, SH3BGR, IL1RN, CD5, LAX1, JAML, CFB, HSPB6, FAS

Column: 12974_2020_1953_MOESM6_ESM.xlsx-Cluster_4_BiNGO-Unnamed_196
Genes (9): FLT3, IL2RA, SRGN, DOK1, GIMAP5, TRAF3IP3, LAIR1, TXLNB, CD69

Column: 12974_2020_1953_MOESM6_ESM.xlsx-Cluster_4_BiNGO-Unnamed_197
Genes (8): HSPB8, AQP12A, IL2RB, MAMSTR, IL18R1, PRDM1, VIPR2, HEATR9

Column: 12974_2020_1953_MOESM6_ESM.xlsx-Cluster_4_BiNGO-Unnamed_198
Genes (10): SLAIN1, CD7, PLEK, GFI1, BEST3, IL17A, ZBTB32, ACAP1, S100A5, CFAP263

Column: 12974_2020_1953_MOESM6_ESM.xlsx-Cluster_4_BiNGO-Unnamed_199
Genes (11): USP44, CD72, ANO9, OBSCN, PTPN6, MEFV, C1QC, PTPRCAP, HSPB7, CXCL16, CBLC

Column: 12974_2020_1953_MOESM6_ESM.xlsx-Cluster_4_BiNGO-Unnamed_200
Genes (7): RAB44, CD247, AQP4, HMGB2, LY6H, CD8A, TXN

Column: 12974_2020_1953_MOESM6_ESM.xlsx-Cluster_4_BiNGO-Unnamed_201
Genes (7): BLK, CAVIN4, SAMSN1, FGG, FASLG, MYLK2, SLC27A2

Column: 12974_2020_1953_MOESM6_ESM.xlsx-Cluster_4_BiNGO-Unnamed_202
Genes (6): SLN, LSP1, PSEN2, ARAP2, DCLRE1C, ABRA

Column: 12974_2020_1953_MOESM6_ESM.xlsx-Cluster_4_BiNGO-Unnamed_203
Genes (10): CSF2, XKRX, SLC1A3, SYPL2, LILRB3, SIT1, HSPB3, PVALB, TMEM150C, PNP

Column: 12974_2020_1953_MOESM6_ESM.xlsx-Cluster_4_BiNGO-Unnamed_204
Genes (8): TBC1D10C, RASAL3, CRACR2A, GPR65, PIM1, ITGAL, LY6E, ANO5

Column: 12974_2020_1953_MOESM6_ESM.xlsx-Cluster_4_BiNGO-Unnamed_205
Genes (7): SPN, MYOZ3, FGR, CD80, STK4, GRHL1, BLK

Column: 12974_2020_1953_MOESM6_ESM.xlsx-Cluster_4_BiNGO-Unnamed_206
Genes (11): MYOZ1, TPPP2, MAP3K8, JAML, DGKA, ARHGAP15, FCGR3A, CD274, OCSTAMP, NCR1, ZAP70

Column: 12974_2020_1953_MOESM6_ESM.xlsx-Cluster_4_BiNGO-Unnamed_207
Genes (9): CASP8, NR5A1, THEMIS2, CORO1A, PLCG2, TXLNB, B2M, ITGA2B, PITX2

Column: 12974_2020_1953_MOESM6_ESM.xlsx-Cluster_4_BiNGO-Unnamed_208
Genes (11): RASGRP1, RAB37, RNF144B, TNFRSF4, MB, ST3GAL6, YIPF7, TACSTD2, HSH2D, MYOZ2, GIMAP5

Column: 12974_2020_1953_MOESM6_ESM.xlsx-Cluster_4_BiNGO-Unnamed_209
Genes (7): IL1A, PRDM1, MYH2, REG3G, RGS9, KNG1, KYNU

Column: 12974_2020_1953_MOESM6_ESM.xlsx-Cluster_4_BiNGO-Unnamed_210
Genes (9): LZTS1, SOCS1, CASP4, CLIP4, ICOS, CORO1A, IL15RA, CNKSR1, BEST3

Column: 12974_2020_1953_MOESM6_ESM.xlsx-Cluster_4_BiNGO-Unnamed_211
Genes (8): AIM2, CXCL16, TJP3, BANK1, CASP1, FBXO40, TGM2, SCIN

Column: 12974_2020_1953_MOESM6_ESM.xlsx-Cluster_4_BiNGO-Unnamed_212
Genes (11): S100A5, RIPOR2, RAB44, SOCS1, MYH3, IL1B, TMEM52B, TBXA2R, ITGB6, ZBP1, SLC19A1

Column: 12974_2020_1953_MOESM6_ESM.xlsx-Cluster_4_BiNGO-Unnamed_213
Genes (9): EOMES, NKX2-2, SIRPD, UBD, IFNG, PGM1, SLC6A16, ARHGEF3, PTPRCAP

Column: 12974_2020_1953_MOESM6_ESM.xlsx-Cluster_4_BiNGO-Unnamed_214
Genes (9): SLC11A1, SLN, RABEP2, SMYD1, NFE2, MZB1, CHRNB1, NLRP3, DTX3L

Column: 12974_2020_1953_MOESM6_ESM.xlsx-Cluster_4_BiNGO-Unnamed_215
Genes (11): LY6H, AVPR2, KLHL38, ACSL6, SIT1, ARPP21, RASA4, LAG3, TNFRSF17, POPDC2, TNFRSF14

Column: 12974_2020_1953_MOESM6_ESM.xlsx-Cluster_4_BiNGO-Unnamed_216
Genes (9): FGF23, TNFRSF14, IL4R, DNAH17, CIB3, PIM1, FGG, POPDC3, CLEC4E

Column: 12974_2020_1953_MOESM6_ESM.xlsx-Cluster_4_BiNGO-Unnamed_217
Genes (8): CISH, ZPBP2, ACOD1, BCL2L14, SLC38A3, PVALB, KLHL33, TAPBP

Column: 12974_2020_1953_MOESM6_ESM.xlsx-Cluster_4_BiNGO-Unnamed_218
Genes (8): LTA, MAP3K8, TRDN, WNT4, CD274, SLC51A, TPM2, BCL2L14

Column: 12974_2020_1953_MOESM6_ESM.xlsx-Cluster_4_BiNGO-Unnamed_219
Genes (8): MYH8, PITX2, FGR, IP6K3, RUNX3, HHATL, TAP2, GIMAP4

Column: 12974_2020_1953_MOESM6_ESM.xlsx-Cluster_4_BiNGO-Unnamed_220
Genes (10): CASQ1, TAP1, TNFRSF4, VCAM1, NFATC2, ACTA1, CPT1B, GIMAP6, LSMEM1, SELPLG

Column: 12974_2020_1953_MOESM6_ESM.xlsx-Cluster_4_BiNGO-Unnamed_221
Genes (10): TRAFD1, RGS9, RNASE13, TMEM140, ZPBP, SLC14A1, SATB1, ITGB1BP2, ZAP70, CAV3

Column: 12974_2020_1953_MOESM6_ESM.xlsx-Cluster_4_BiNGO-Unnamed_222
Genes (9): GIMAP7, TMPRSS3, ATP1B4, HHATL, ADORA2A, ILDR1, CRTAM, LTB, LZTS1

Column: 12974_2020_1953_MOESM6_ESM.xlsx-Cluster_4_BiNGO-Unnamed_223
Genes (9): IFNG, PLPP7, FOXP3, TNFRSF9, COX6A2, TGM2, TNK1, FITM1, CDH17

Column: 12974_2020_1953_MOESM6_ESM.xlsx-Cluster_4_BiNGO-Unnamed_224
Genes (11): FBXO40, ST18, MAFA, MYH7, ZBP1, SRCIN1, LY86, GIMAP8, INPP4B, NEXN, LCK

Column: 12974_2020_1953_MOESM6_ESM.xlsx-Cluster_4_BiNGO-Unnamed_225
Genes (9): LAX1, RPL3L, ASTL, TMPRSS2, IFI44L, B3GALT4, SASH3, POU2F2, EOMES

Column: 12974_2020_1953_MOESM6_ESM.xlsx-Cluster_4_BiNGO-Unnamed_226
Genes (7): NFKB1, DOK1, B3GALT5, HEMGN, LTA, GSAP, CHRNB1

Column: 12974_2020_1953_MOESM6_ESM.xlsx-Cluster_4_BiNGO-Unnamed_227
Genes (9): NFKB1, IL2, PLAAT1, MYH8, UNC119, LAG3, SMYD1, STX11, STOML3

Column: 12974_2020_1953_MOESM6_ESM.xlsx-Cluster_4_BiNGO-Unnamed_228
Genes (9): LLGL2, IRF8, KLHL31, IL4R, CD300LF, COL19A1, ACAP1, KY, TNFSF8

Column: 12974_2020_1953_MOESM6_ESM.xlsx-Cluster_4_BiNGO-Unnamed_229
Genes (8): RELB, OBSCN, NFKB2, CISH, XCL1, CLEC12A, PTGES, PPT2

Column: 12974_2020_1953_MOESM6_ESM.xlsx-Cluster_4_BiNGO-Unnamed_230
Genes (8): CD8B, NFKBIA, LCP1, CASZ1, SLC60A1, RGS14, TPM2, NFKB2

Column: 12974_2020_1953_MOESM6_ESM.xlsx-Cluster_4_BiNGO-Unnamed_231
Genes (9): IGSF6, PAK1, PERM1, CD8A, DENND1C, CASQ1, CD160, TAP2, CXCL10

Column: 12974_2020_1953_MOESM6_ESM.xlsx-Cluster_4_BiNGO-Unnamed_232
Genes (8): TNFRSF9, TAP1, ITK, PTPRC, CXCL11, LTB, CAP2, BLK

Column: 12974_2020_1953_MOESM6_ESM.xlsx-Cluster_4_BiNGO-Unnamed_233
Genes (11): SH2D2A, DENND1B, LY86, ARHGAP30, MS4A1, PTPRC, PSEN2, LEF1, HEATR9, TRAFD1, TMEM268

Column: 12974_2020_1953_MOESM6_ESM.xlsx-Cluster_4_BiNGO-Unnamed_234
Genes (8): ATP1B4, IL18RAP, MYH7, SLC1A3, TXK, MYOM1, NR4A3, CAMK2A

Column: 12974_2020_1953_MOESM6_ESM.xlsx-Cluster_4_BiNGO-Unnamed_235
Genes (9): EBI3, TVP23A, LCN2, FOXP3, RASAL3, ALDH1B1, PRKAA2, CD74, BTG2

Column: 12974_2020_1953_MOESM6_ESM.xlsx-Cluster_4_BiNGO-Unnamed_236
Genes (8): LEF1, ARX, NEB, STK26, MYF6, STK4, SRCIN1, TOGARAM2

Column: 12974_2020_1953_MOESM6_ESM.xlsx-Cluster_4_BiNGO-Unnamed_237
Genes (10): GBP2, CCRL2, LAX1, NOD1, ARHGAP15, GCSAM, CD72, TWF2, NMUR1, SLCO1A2

Column: 12974_2020_1953_MOESM6_ESM.xlsx-Cluster_4_BiNGO-Unnamed_238
Genes (9): OSTN, KY, LCN2, DOK1, CAVIN4, CORO1A, NOD2, PYGM, S1PR5

Column: 12974_2020_1953_MOESM6_ESM.xlsx-Cluster_4_BiNGO-Unnamed_239
Genes (6): TMEM182, RASGRP1, FGF13, S1PR4, IL2RG, ARHGDIB

Column: 12974_2020_1953_MOESM6_ESM.xlsx-Cluster_4_BiNGO-Unnamed_240
Genes (7): ACAP1, FGFR4, KNG1, SAMHD1, CD79B, TRIM72, THEMIS2

Column: 12974_2020_1953_MOESM6_ESM.xlsx-Cluster_4_BiNGO-Unnamed_241
Genes (8): STK17B, TRPM2, SOCS1, OBSCN, LAT, CIITA, GBP4, LRP8

Column: 12974_2020_1953_MOESM6_ESM.xlsx-Cluster_4_BiNGO-Unnamed_242
Genes (10): GBP3, SCIN, STRIP2, CD8B, YIPF7, CRYBG2, CCL7, GPR132, MYF5, STK26

Column: 12974_2020_1953_MOESM6_ESM.xlsx-Cluster_4_BiNGO-Unnamed_243
Genes (9): KLRG1, CNR2, KCNK7, CIITA, CD8A, NUAK2, TBXA2R, CSRP3, CD69

Column: 12974_2020_1953_MOESM6_ESM.xlsx-Cluster_4_BiNGO-Unnamed_244
Genes (9): IL18R1, TRIM5, CRYBG2, CCL5, CMYA5, PIWIL4, UBD, LY6E, ST6GALNAC1

Column: 12974_2020_1953_MOESM6_ESM.xlsx-Cluster_4_BiNGO-Unnamed_245
Genes (9): KCNK7, BLK, IMPA2, IL17A, NLRP3, NOS2, PIWIL4, CCL4, PLEK

Column: 12974_2020_1953_MOESM6_ESM.xlsx-Cluster_4_BiNGO-Unnamed_246
Genes (9): RALGDS, TXN, CADPS2, TRAT1, E2F2, CHRNA1, FLT3, CCN6, TNFRSF14

Column: 12974_2020_1953_MOESM6_ESM.xlsx-Cluster_4_BiNGO-Unnamed_247
Genes (8): CCN6, DCLRE1C, PSEN2, TMOD4, CCL2, FGF23, HMGB2, TRPM6

Column: 12974_2020_1953_MOESM6_ESM.xlsx-Cluster_4_BiNGO-Unnamed_248
Genes (6): PTK2B, PIK3CD, BCL2L14, SLC1A3, PCARE, VASP

Column: 12974_2020_1953_MOESM6_ESM.xlsx-Cluster_4_BiNGO-Unnamed_249
Genes (6): CCL1, FASLG, CD80, SRPK3, RASAL3, WNT4

Column: 12974_2020_1953_MOESM6_ESM.xlsx-Cluster_4_BiNGO-Unnamed_250
Genes (11): FCGR1A, ITGAE, PTPN22, HHATL, THEMIS, STK4, PDE4DIP, KLHL38, UFSP1, PLEKHN1, RABGAP1L

Column: 12974_2020_1953_MOESM6_ESM.xlsx-Cluster_4_BiNGO-Unnamed_251
Genes (11): ARHGAP15, RND1, VCAM1, KCNJ11, CARMIL2, HAVCR1, TSPEAR, ARID5A, KLHL33, ITGAL, PSTPIP2

Column: 12974_2020_1953_MOESM6_ESM.xlsx-Cluster_4_BiNGO-Unnamed_252
Genes (6): CAV3, CAPN13, XCR1, CORO1A, SPN, NOS2

Column: 12974_2020_1953_MOESM6_ESM.xlsx-Cluster_4_BiNGO-Unnamed_253
Genes (9): RASGRP1, DENND2D, FCGR3A, DTNB, ARL5C, SOD2, GIMAP4, CRTAM, IPCEF1

Column: 12974_2020_1953_MOESM6_ESM.xlsx-Cluster_4_BiNGO-Unnamed_254
Genes (10): TNK1, KLHL40, BCL11B, UNC45B, ARL5C, KNG1, FMNL1, IRGM, CASP8, GIMAP5
